Paper: PMC8740459
Source: Rummagene, which extracts columns of genes from supplementary tables. Genes are given as human symbols even where the study used another organism, and not in the table's order.

Column: main.nxml--Gene
Caption: phenotype of ccRCC immune landscape, based on clinical relevance and importance to immune processes (**Table 1**)  Fold change and statistical significance of 17 key IA genesAIM2C1SCD72CEBPBCMTM4FCGR1AHCSTIFNGIL20RBIRF6JAK3NOD2OSMPYCARDRNASE2TNFSF13BTNFSF14
Genes (17): AIM2 C1S CD72 CEBPB CMTM4 FCGR1A HCST IFNG IL20RB IRF6 JAK3 NOD2 OSM PYCARD RNASE2 TNFSF13B TNFSF14
